Paper: PMC6534438
Source: Rummagene, which extracts columns of genes from supplementary tables. Genes are given as human symbols even where the study used another organism, and not in the table's order.

Column: v1.xml-Table_1-Percent_contribution_of_Somatic_and_Neural
Genes (6): C7 C3 C2 C6 C5 C4A
